Paper: PMC6407525
Gene lists read by software from the paper's tables and supplementary files (Rummagene). Names were converted to human gene symbols, whatever the organism studied; row order is not kept.

Column: mmc2.xlsx-Supplemental_Table_6_Expression-Ensembl_gene_id; mmc2.xlsx-Supplemental_table_7_Expression-Gene; mmc2.xlsx-Supplemental_table_8_Expression-Ensembl_gene_ID; mmc2.xlsx-Supplemental_table_9_Expression-Ensembl_ID
Caption: We analyzed 70 samples from 29 families (Table 1 and **Table S1**)  Supplemental Tables S1–S22
Genes (130): PLEC, MATR3, GMPPB, MCOLN1, KCNA1, CLCN1, DAG1, CAPN3, FLNC, DPM2, ALG14, PREPL, SGCB, TMEM43, CLN3, DNAJB6, CNBP, TIA1, RAPSN, TPM3, LAMB2, CNTN1, LDB3, COLQ, ACTA1, POMT1, ATP2A1, FKRP, KLHL41, SGCG, PABPN1, EMD, COL6A3, DPM3, SYNE1, CHRNE, CRPPA, TRIM63, CHKB, COL6A2, NEB, MYPN, DMPK, SGCD, KCNJ12, CFL2, FKTN, ALG13, TOR1AIP1, POMK, LIMS2, LARGE1, KBTBD13, MYOT, CAV3, TNNT1, LAMP2, CACNA1S, DNM2, SMCHD1, MYO18B, KLHL40, B3GALNT2, DES, TTN, ACVR1, SCN4A, MTMR14, CHAT, ISCU, HSPG2, CRYAB, POMGNT1, BIN1, TRIM32, KCNE3, GAA, SPEG, MTM1, COL6A1, MSTN, TRAPPC11, DOK7, HNRNPDL, MYH2, SYT2, RYR1, CHRNG, STAC3, POMT2, ANO5, CHRNB1, FHL1, POMGNT2, STIM1, DMD, RXYLT1, TRIM54, LMOD3, CACNA1A, DPAGT1, B4GAT1, SYNE2, VMA21, ALG2, MEGF10, VCP, GNE, MUSK, SELENON, ITGA7, CHRND, DYSF, GFPT1, AGRN, DPM1, HACD1, CHRNA1, TPM2, TCAP, CAVIN1, MAP3K20, MYH7, LAMA2, TNPO3, LMNA, KLHL9, BAG3, SGCA, CCDC78

Column: mmc2.xlsx-Supplemental_Table_6_Expression-external_gene_name; mmc2.xlsx-Supplemental_table_7_Expression-external_gene_name; mmc2.xlsx-Supplemental_table_8_Expression-external_gene_name; mmc2.xlsx-Supplemental_table_9_Expression-external_gene_name
Caption: We analyzed 70 samples from 29 families (Table 1 and **Table S1**)  Supplemental Tables S1–S22
Genes (131): CHKB, FLNC, KLHL9, SYNE2, LARGE1, POMGNT1, CAPN3, DPM2, TIA1, TRIM63, BIN1, SGCB, SELENON, LAMB2, TRIM32, ATP2A1, CLN3, ACTA1, SGCG, SMCHD1, CAVIN1, TPM2, MAP3K20, TTN, POMT2, DUX4, ALG2, MYH7, KCNA1, ALG14, CCDC78, CACNA1A, COLQ, ISCU, MYOT, LDB3, MATR3, DYSF, PABPN1, DNAJB6, CACNA1S, GNE, MTM1, ALG13, KBTBD13, SCN4A, POMGNT2, HNRNPDL, BAG3, LIMS2, MYO18B, CHRND, MYH2, COL6A1, TNPO3, TRAPPC11, SGCD, TNNT1, DPM3, ITGA7, VMA21, DPAGT1, DAG1, DPM1, DMPK, LMNA, DOK7, SYT2, DES, MTMR14, KLHL40, STAC3, TPM3, STIM1, CAV3, KCNE3, HSPG2, NEB, CFL2, FKTN, GMPPB, SYNE1, MUSK, AGRN, COL6A2, CHRNA1, LMOD3, GFPT1, FHL1, CHRNG, VCP, CHAT, GAA, LAMA2, RXYLT1, ANO5, PLEC, TCAP, CHRNB1, KLHL41, FKRP, ACVR1, CHRNE, HACD1, ORAI1, MSTN, RAPSN, MEGF10, TOR1AIP1, SGCA, RYR1, KCNJ12, SPEG, CLCN1, DNM2, CNBP, B3GALNT2, COL6A3, MYPN, LAMP2, EMD, TRIM54, CRYAB, PREPL, CNTN1, POMT1, CRPPA, TMEM43, MCOLN1, DMD, POMK

Column: mmc2.xlsx-Supplemental_table10_Expression-ensembl_gene_id
Caption: We analyzed 70 samples from 29 families (Table 1 and **Table S1**)  Supplemental Tables S1–S22
Genes (118): CHRNB1, DOK7, MCOLN1, RYR1, LMNA, EMD, LAMA2, COL6A3, GFPT1, CLCN1, CAVIN1, DPAGT1, ACVR1, CHRND, TPM3, CAV3, SPEG, MAP3K20, STAC3, POMGNT2, TRIM54, TRAPPC11, CAPN3, FKRP, SCN4A, ALG13, CNBP, MYH2, MTMR14, FHL1, DNAJB6, DAG1, TOR1AIP1, DNM2, SELENON, CRPPA, SGCG, SGCA, SYNE2, B3GALNT2, MTM1, DMPK, LDB3, DPM1, TPM2, LAMB2, CACNA1S, ISCU, COLQ, SMCHD1, BIN1, FLNC, DES, DPM2, TNPO3, BAG3, COL6A1, VCP, POMGNT1, HSPG2, POMT1, DMD, ALG14, MYOT, LARGE1, KBTBD13, KLHL41, SGCD, RXYLT1, TTN, MATR3, SGCB, HNRNPDL, TNNT1, SYNE1, TCAP, VMA21, STIM1, LAMP2, LIMS2, TRIM32, CHRNA1, DYSF, B4GAT1, GAA, KCNE3, MYPN, MYH7, CHRNG, CLN3, ATP2A1, KLHL9, TMEM43, DPM3, KCNJ12, POMK, LMOD3, MUSK, MEGF10, AGRN, MSTN, PREPL, MYO18B, SYT2, GNE, FKTN, GMPPB, ANO5, CFL2, PABPN1, PLEC, RAPSN, CRYAB, COL6A2, CHKB, TIA1, NEB, HACD1

Column: mmc2.xlsx-Supplemental_table10_Expression-gene
Caption: We analyzed 70 samples from 29 families (Table 1 and **Table S1**)  Supplemental Tables S1–S22
Genes (118): CHRNB1, TRAPPC11, TRIM32, SPEG, CACNA1S, RXYLT1, ALG14, FHL1, ATP2A1, CHRND, COL6A3, BIN1, MTMR14, DMD, CLCN1, PLEC, LAMA2, RYR1, CFL2, MYH7, SYNE2, DNM2, CHRNA1, DPM1, CNBP, POMGNT2, KCNJ12, MYPN, POMGNT1, SGCD, LDB3, CRYAB, FKRP, SYT2, STIM1, SGCA, HNRNPDL, LMOD3, ALG13, LAMP2, DES, MAP3K20, TPM2, TMEM43, HSPG2, SMCHD1, FKTN, BAG3, POMT1, SELENON, TIA1, COL6A2, PREPL, ACVR1, TRIM54, LMNA, DOK7, COLQ, EMD, KLHL41, SGCG, SGCB, SCN4A, MUSK, B3GALNT2, TTN, MEGF10, NEB, GNE, CLN3, MYOT, MSTN, DAG1, ORAI1, DYSF, DMPK, DPM3, RAPSN, KLHL9, MYO18B, COL6A1, ANO5, KBTBD13, HACD1, MATR3, MTM1, POMK, LIMS2, TCAP, GFPT1, LAMB2, GAA, DNAJB6, CHKB, SYNE1, TOR1AIP1, CRPPA, PABPN1, CAPN3, TNPO3, TPM3, MYH2, STAC3, AGRN, VCP, TNNT1, DPAGT1, FLNC, CAV3, CHRNG, LARGE1, GMPPB, ISCU, DPM2, VMA21, MCOLN1, KCNE3, CAVIN1

Column: mmc2.xlsx-Supplemental_Table13_Expression-Gene
Caption: We analyzed 70 samples from 29 families (Table 1 and **Table S1**)  Supplemental Tables S1–S22
Genes (102): SPEG, PABPN1, POMGNT2, CHKB, LAMB2, SMCHD1, MYPN, SGCG, TPM2, TPM3, ALG13, B3GALNT2, SYNE2, HACD1, SCN4A, DAG1, KLHL41, POMK, GMPPB, LMOD3, ATP2A1, LARGE1, CHRNB1, KLHL40, AGRN, SYT2, GAA, KCNJ12, MYH7, CHRNG, STAC3, POMT2, MSTN, CHRNA1, ORAI1, VCP, TNNT1, PREPL, EMD, CLCN1, TTN, MYO18B, HSPG2, MCOLN1, RAPSN, CHAT, GNE, FHL1, CHRND, TCAP, BIN1, ALG14, ANO5, CHRNE, CAPN3, CNBP, RYR1, CFL2, CLN3, TMEM43, DYSF, DPM3, LDB3, CCDC78, CACNA1A, COL6A3, CAVIN1, CACNA1S, KCNE3, MEGF10, POMT1, STIM1, FKRP, DNAJB6, DES, ITGA7, CNTN1, DOK7, COL6A2, DNM2, MYOT, MTMR14, CRYAB, MUSK, MYH2, SGCA, TRIM63, COL6A1, KBTBD13, COLQ, ACTA1, DMD, TRIM54, DPM2, SELENON, LAMA2, NEB, LIMS2, FLNC, KCNA1, CAV3, FKTN

Column: mmc2.xlsx-Supplemental_Table14_Expression-Gene
Caption: We analyzed 70 samples from 29 families (Table 1 and **Table S1**)  Supplemental Tables S1–S22
Genes (75): BIN1, TRIM63, CHAT, KCNE3, TNNT1, FHL1, ITGA7, RYR1, KCNA1, ACTA1, CAV3, MYO18B, DOK7, KBTBD13, CHRNG, CACNA1S, MSTN, KLHL40, DES, DYSF, SGCD, SCN4A, LAMA2, MYOT, MCOLN1, MUSK, NEB, CHRNE, RAPSN, MYH7, MEGF10, COL6A3, CHKB, CHRND, MYPN, SPEG, SYNE1, CACNA1A, FLNC, COL6A1, CHRNB1, HSPG2, CAPN3, KLHL41, ANO5, AGRN, GAA, TPM3, CRYAB, SYT2, CNTN1, PLEC, GMPPB, LDB3, TCAP, COLQ, STAC3, TRIM54, LIMS2, TPM2, CCDC78, DMPK, CLCN1, LMOD3, SYNE2, SGCA, MYH2, TTN, DPM3, SGCG, KCNJ12, CHRNA1, MAP3K20, DMD, ATP2A1

Column: mmc2.xlsx-Supplemental_Table16_Splicing_P-gene
Caption: We analyzed 70 samples from 29 families (Table 1 and **Table S1**)  Supplemental Tables S1–S22
Genes (72): ACTA1, CACNA1A, MYOT, SYNE1, DOK7, DAG1, TPM2, SPEG, COL6A3, ANO5, SCN4A, TCAP, HACD1, COL6A2, ATP2A1, DMPK, MEGF10, ACVR1, PREPL, MYH7, FKTN, PLEC, POMT1, LARGE1, MAP3K20, CHRNG, COL6A1, DPAGT1, CHRNE, GNE, ITGA7, CAV3, SGCA, CNTN1, TPM3, CAPN3, B3GALNT2, SYNE2, CACNA1S, ALG13, TIA1, TMEM43, ALG14, LIMS2, RYR1, GFPT1, CRPPA, HSPG2, TNNT1, DES, MSTN, NEB, EMD, SYT2, LMNA, DPM2, COLQ, SGCG, CRYAB, LAMA2, HNRNPDL, MYPN, MYH2, SGCB, GAA, VCP, TTN, DMD, SGCD, POMT2, KLHL41, DYSF

Column: mmc2.xlsx-Supplemental_Table17_Splicing_A-gene
Caption: We analyzed 70 samples from 29 families (Table 1 and **Table S1**)  Supplemental Tables S1–S22
Genes (309): ARHGAP8, RALYL, KLF16, ARHGEF2, FCRLB, TMCO4, STYK1, OSTN, NOS1AP, ZC3H10, TRIM5, CCDC54, GABBR2, TMEM267, LYPD6B, FHIT, SLC13A3, ZSCAN5A, ZNF790, MELK, PDCD6, MICAL1, EDEM2, SHISAL1, CHM, SBF2, C1GALT1, ZNF606, FRMD6, TUSC3, HDAC9, CCDC148, TMEM179, CFAP251, EGR2, PTPRR, OSBPL1A, RAD21, MAN2B2, MYBPC2, KCTD7, WRN, NPIPA8, ARHGAP39, GPR157, SMYD3, MMP24, UBC, TMEM185A, TUB, RIN2, GNL2, ITM2B, DPH1, RNF220, GASK1B, PSMD1, GTF2H4, KRT7, NOSTRIN, CD109, KIF5B, TEX29, KIAA0825, NEGR1, CAMKMT, GOLGA8A, ATP6V1G3, NAALADL2, DNAJC6, ZNF480, TAPBPL, VARS2, SAR1A, DNAAF3, BEAN1, FRMPD3, NPNT, PDE1C, TMBIM4, AARS1, COL14A1, SNURF, SPRED3, LIMS3, DAB1, PRAMEF9, RGMB, LOXL2, CYP19A1, PRAMEF6, MYL12A, CD96, SUGCT, PRAMEF10, FMN2, BBC3, NHSL1, VIPAS39, PSG8, VEZF1, PAX2, S100A13, PDZD7, NEDD8, KRT33B, DMD, SCMH1, ARNT2, TENM2, UNC80, PLCG2, ABCA13, ARFGAP3, PALB2, AOPEP, GIPC2, BCAN, RTKN2, TGFBR2, DOCK10, IFI44L, PHEX, ODAD2, ZNF43, TRIM48, MADCAM1, POC1B, TMEM40, RAP1A, PDE7B, GTF3A, FTO, NUDC, TXNRD1, RNF182, ZNF10, LEUTX, FAT1, METTL5, PLXNB3, CASS4, C12orf42, LGALS7, PRR5-ARHGAP8, UVRAG, A4GALT, HOXD3, TPRX1, ZNF705G, SPAG17, S100A1, LAMA4, SRPK3, ZNF217, HOXB3, MED12L, GIPR, COL11A1, WDR88, DAAM2, COL19A1, CLEC2A, ETV7, NTN1, CACNB4, STMN1, COMMD6, SEPTIN9, LYNX1, SPOCK1, USP51, ARMC9, LMO7, CCN5, FSIP1, TSGA10, FKBP15, SERPINB12, MYOZ1, SEPTIN4, MAMLD1, RNLS, FGF1, RGS9, BRIP1, SPIDR, CYTL1, TRIM2, NEDD8-MDP1, NPIPA7, C5orf46, RIMS1, CAMTA2, EBF1, FLNA, BHMT, NPIPB3, CRLF3, C14orf180, NCAM2, TMEM67, ANKFN1, AMPD3, PCNX2, KRT80, NEK10, SNTB1, TBC1D16, MUC19, NBPF10, HOXD4, NHSL2, INPP4B, CD27, SEC63, ZNF611, SULT1A2, SIRAL2, ORC3, MICA, CAMKK2, AFF3, SCRG1, ADGRB1, TPRX2, SAGE1, DNA2, NPLOC4, SPC25, SSB, TNFRSF10D, SORCS2, PCBP3, TPM1, C2CD4C, PRR5, EDIL3, ADAMTS2, KYAT3, ZNF268, AKR1C3, SYNE1, CLDN11, GUK1, ZNF511, DNASE1, COXFA4L2, ARPC3, ZMYND12, DIO2, GPAM, IVD, HTR2B, SLC3A1, PCCA, NTM, CSMD2, ITGB1, DMGDH, COL1A2, PLCL2, TTLL11, FLYWCH1, CEP72, LAMA2, HES2, SEMA5A, TENM3, IGFBPL1, R3HCC1, EMILIN2, TTN, ADORA3, TWIST1, RGR, NECAB1, MYL10, OSBPL9, ANXA6, ATF7IP2, LTN1, RECK, FBXO22, CYP27C1, CPXM2, TSPAN8, CTHRC1, GOLGA8B, C16orf95, ZNF705A, THUMPD2, SPATA33, RBMS2, MCPH1, SMC6, ZNF84, PTPRN, NRG2, SLC16A8, VAMP1, ATP10A, CYYR1, PSG9, ZNF529, GAS2L3, SNTG1, ESYT1, ACTR3C

Column: mmc2.xlsx-Supplemental_Table_18_Allelic_i-ensembl_gene_id
Caption: We analyzed 70 samples from 29 families (Table 1 and **Table S1**)  Supplemental Tables S1–S22
Genes (877): SLC24A3, CEP170B, RPAP1, KCNA7, FNDC1, METTL13, R3HCC1, DNAJC16, KDM3B, NCAPD2, PLA2G4F, MEGF10, TUBGCP6, CAPN15, LARS1, GHR, ESR2, TULP4, ZNF180, PDCD11, MYH1, HMCN2, TANC1, CLTCL1, TIMELESS, GPR78, PTPRB, DYSF, RPS6KA2, QTGAL, ADRB2, CIROZ, TARBP1, MYH7B, SEC31B, NDNF, PPP1R15A, KRI1, IFI16, CBR1, MAST2, CD320, CACNA1H, PLA2G4C, SETX, ZNF775, AKAP11, RIOK2, SPARCL1, RARS1, ARHGAP31, EHBP1L1, TBC1D1, SLC25A26, PTPRF, TBL3, GOLGA8A, MZF1, RGS12, TNXB, COL6A1, MYBBP1A, BTNL9, SDHA, ACTG1, PRR12, HGS, MAP3K1, DES, LMTK2, RYR1, CELSR2, SMG6, MOV10, SMARCA4, CD276, HLA-C, SMG1, PCDHGA4, C2CD2, XPC, ACSF3, EFCAB7, ASB16, ZNF292, FREM1, GOLGA3, PLEKHM1, SVEP1, ACTN2, TBCD, WFS1, NBAS, CEP131, PLOD3, NOC2L, CACNA1S, CCDC110, KANSL1, ME3, ARHGAP42, RALGDS, COL4A4, CMSS1, TASOR2, RBM19, VPS13A, CNPPD1, ZNF839, PRX, CCDC57, DNMBP, GPAM, STARD9, RNF123, FAM120B, ITIH4, GAK, ARHGEF3, MTOR, IGHMBP2, FREM2, ALPK1, ZNFX1, TYW1, CCDC66, SH3BP4, CEP295, ZFAT, NBN, SFRP4, AHSA1, DHX57, MUC20, CTU2, TMEM132A, TELO2, PSME4, KIF16B, ABCD4, FBRSL1, KLHDC4, IRF7, HJURP, TGS1, ERCC5, IGSF10, GALC, DOCK6, CNOT12, CAVIN3, VPS13C, HEATR5A, TTC3, DIP2A, SUN1, ZNF407, MED16, IFITM2, MRPL39, SLC4A2, HAGHL, PPP1R26, C10orf71, ITGB3BP, SP2, NCOR2, AFG2B, EDEM3, MEGF6, CMYA5, LIMCH1, PCNT, CEP89, SELENOO, DOCK9, HAUS6, RBSN, AP3D1, MYO15B, LARP1B, TNRC6A, CCT5, USP34, MYO18B, HELQ, FLYWCH1, SMYD4, PATJ, TPSAB1, MUC6, NIN, CSPG4, PCDH12, PCDHGA2, MTUS1, KIAA1217, FRY, SYNM, RABEP1, AP5B1, ZNF91, PPAN, ZBTB46, ANO1, TRIM7, XYLT2, ARID4B, LMF2, LAMA5, UTP25, MAGED2, LUZP1, URB1, FKBP15, PIGQ, PIEZO1, GLRX, NPC1, PYGM, MYBPC2, XIRP2, ETAA1, NEDD4, TECTA, ZNF646, DLG5, SLC9D1, FZD6, CEP192, HCFC1, GCFC2, STARD3, ATF6, ZDHHC11, HERC1, DIPK1B, GANC, OXNAD1, ABCA10, SCN4A, LYSMD4, ADGRA3, CLCN7, HLA-DQA1, PWWP2B, PDZD2, PIGZ, RRP1, LBP, PRPF8, LMO7, NACA, FAM20C, NOTCH1, MATN2, ZNF512B, PODN, EXD3, ATP13A2, ZNF814, MEGF8, ITPR1, SGSM2, TRAPPC9, AHNAK2, CDH15, PCDHGB4, IER5, HIVEP1, HLA-DRB5, LRP3, HNRNPA1L2, NAV2, XAF1, REEP5, ZZEF1, WDR33, JMJD1C, ZFHX3, APOL1, SPTB, MAST3, JCAD, KANK2, ANKRD12, PCDHGB2, PIK3C2B, UTP20, POLR2A, BANP, PRRC2C, HLA-A, ZDHHC11B, PIH1D1, SEC16B, PROSER1, TLN2, MYH8, TMEM259, SHARPIN, NOTCH3, ATG2A, ZRANB3, TACC3, PCDHGA9, SUMF1, ABCA5, ZNF112, NUP153, RNF213, OBSL1, NEB, ARVCF, ITGA11, LMF1, SLC38A10, RGS3, AKAP13, UTRN, ALMS1, ACOT11, PARP4, TET2, KHNYN, SMYD1, SLC25A23, NOM1, PLEKHG1, ATP2A3, PTPN13, TTYH2, USP10, ALPK3, SETD4, TGFBI, NFATC1, TAP1, GOT2, ITIH5, ECD, QSOX1, ZNF844, TRMT9B, IDUA, RASA4, DHX37, DNAH11, ICE1, ZNF414, FRMPD1, PLXNA1, USP6, DSE, CPNE1, PTPN21, HLA-DPB1, ITPKB, WWOX, MXRA5, IRS2, WDR81, DMGDH, VCAN, INSR, RAET1E, COG1, INTS1, SDR39U1, BDP1, ZNF778, PER1, MTERF4, IGF2R, CAMK2B, NSD1, SEC16A, PODXL, PPL, UPK3B, BIVM-ERCC5, FLNC, ATRN, SAMM50, ALDH4A1, DENND6B, MUC3A, USP20, RHOT2, RIPOR2, FBLN2, MYBPC1, HEATR1, DHRSX, DDX20, ZNF335, ZNF585A, INCENP, ADGRF5, HSPG2, ANKRD11, COL18A1, CCDC137, HLA-B, MYOM1, NBEA, PDGFRA, MYH7, LGI4, ARL10, DMXL1, SVIL, TNS3, DDX11, ROBO4, ZNF577, LTBP4, CDH23, MCPH1, HELZ2, SYNC, ZNF45, ANO8, MKI67, COL6A2, TMEM131L, PCM1, PCDHGA3, PCK1, KLHL38, CPZ, MICA, CRELD2, SNX19, FRAS1, PCDHGB6, CHLSN, PFKP, ZNF587, ZNF114, OGFR, LONRF2, CLUH, COL14A1, KANK1, AKAP12, DIDO1, TNRC18, COL15A1, MAN2B2, PI4KA, EGFR, ELP2, SPEG, EPB41L4A, ZNF780B, SAXO6, NLRP1, MAPK12, INMT, LRRK2, ZNF862, PKD1, JAG1, VPS8, MTHFR, FLNB, GAA, MAP9, THUMPD3, TRAP1, CRACR2B, UBR3, PCDHGB1, SNED1, SRRM2, ZCCHC14, C4orf54, FRG1, MYOF, ENGASE, LDLR, PLEC, ZFPM2, NUP205, JAK1, CDON, PIGN, ZBED5, MDN1, CACNA2D3, ATP11A, DTX2, AFAP1L2, MUS81, ARHGEF37, CPAMD8, STYXL2, KANK3, PLEKHG5, VWF, AGRN, MDC1, MYLK, DCHS1, PDCD6IP, CCDC9, TPO, CCDC88C, MAP4, HERC2, PTK2B, AKAP9, MTRR, DNASE1, COL4A2, DST, PREX2, ZNF554, CARD8, ANKRD36, COQ8B, ZNF211, FIP1L1, NPLOC4, LDHA, RHOBTB3, BAZ2B, MICAL3, YTHDC2, TENM3, KDM5B, RCBTB1, EPDR1, ARHGEF18, BARD1, SPATA7, CC2D1A, ADAMTSL3, ZNF224, VARS2, HDAC10, AGMAT, PRUNE2, PYGB, MPDZ, WWP2, SLC25A37, GPC1, ZNF350, PMS2, SEMA4B, APOL4, MYH6, LRP4, RASA4B, ALPK2, PWP2, POMZP3, TSEN2, MICAL2, CRACD, ELP1, COL4A3, PCDHB10, PCNX4, PLIN3, ABCA7, LRRFIP1, CUX1, APC, SACS, NBPF1, ERAP1, ZNF142, CROCC, THADA, SYNJ2, LINS1, SRL, TTN, PCDHGA5, PGAP6, PCDHGB3, NINL, AP5Z1, MAPT, LOC400499, ROBO1, TSEN54, HLA-DRB1, ADAMTS7, MYH11, FAM220A, PRRC2A, TNFRSF6B, SCRIB, ECHDC3, FCSK, LSS, NOL8, COL6A6, MMP2, SLC36A2, ACSF2, PNPLA7, UBR4, HLA-DPA1, BRD2, MYOM2, AFAP1, H6PD, CERS4, AKAP6, FLNA, FILIP1L, NUP210, TNS1, SIPA1L2, GEMIN4, MYH4, ZNF469, ZNF638, NOTCH4, CERCAM, IGFN1, PDPR, RIF1, PDHX, MTRF1L, WNK2, CTBS, ANKRD27, NRP1, ZNF30, ZNF268, PALLD, ATOSA, DHRS4L2, PCDHGA7, BLTP3A, TXLNB, MANBA, AASDH, PCDHGA1, FAT1, ABI3BP, RYR3, PCDHGA6, UGGT1, RBAK, ADAMTS1, TRAPPC12, HK2, BRD10, ASMTL, NUP214, PHRF1, USP36, COL6A3, ARHGEF10L, MMRN2, REV3L, PADI2, TEP1, ARHGEF40, AGAP1, BOC, SIK3, TSHZ1, PLXND1, POLR1A, FBN3, MPRIP, COG3, GPATCH1, OPLAH, ADAMTS2, MAN1B1, LTF, CEP350, TET1, NOTCH2, LRIG1, PRODH, SORBS1, IL4R, REPIN1, ALDH1L1, CHD9, ERCC6, MYH3, POLRMT, LRRN1, LGALS8, LAMC1, KMT2C, RUBCN, CHDH, RTEL1, LRP1, SMCHD1, PERM1, USP40, TNC, PITRM1, TXNRD2, MYSM1, CEP250, KIF13A, SH3TC1, TAF2, PSMB9, NUP88, RESF1, DOK7, ZNF568, ARHGAP45, CENPF, AEBP1, STAB1, SBNO2, FHOD3, CASZ1, SYNE1, MACF1, HTT, ICAM1, SCARF1, ESYT2, TAP2, CPVL, CDK11A, DHX38, RREB1, PCDHB7, MPHOSPH10, CEMIP2, C3, ABCA1, PAX7, KIF26A, ZMYM5, MYO9B, ANK1, MICAL1, ZFP64, TP53BP1, EIF5B, THBS2, NRAP, RPTOR, COL5A3, CDK5RAP2, HECTD1, SPTBN1, KYAT3, MRPL37, TRIM5, BOD1L1, PRDM2, LAMB1, UBC, DNHD1, LAMA2, ACACB, FYCO1, OBSCN, NUP133, KIAA1549, PIGG, PCDHB15, EPHB4, PCDHGA8, UVSSA, RERE, ZFYVE16, MTHFSD, DENND3, PDXDC1, TACC2, EEF1D, PDE4DIP, PPP2R3B, ATAD3B, TRIM39-RPP21, HLA-DQB1, SP110, IP6K3, AKNAD1, CAND2, TBX1, PLXNB2, PLEKHG2, KDM4C, GOLGA4, RCN3, MYOM3, PTPRS, COL4A1, DHCR7, CHD2, ODF2L, ECPAS, TBC1D8, PHIP, ANKRD35, CDAN1, ZNF598, SBNO1, SNAPC4, FAM114A1, SYNE2, PTBP1, BIRC6, WNK1, RRP12, MKKS, NEK10, DDX60, ZNF880, NID1, HS1BP3, ZFYVE26, HPS4, PLIN4, CFH, LAMA4, PBRM1, MTNAP1, TBC1D4, EIF2B5, HEG1, KMT2D, WDR90, PER3, MTARC2, BTN2A1, MYH14, ZBED4, EFS, ACADS, CCHCR1, ABCA2, IGDCC4, GOLGB1, COL9A3, ADAMTS14, KALRN, ELL2, NES, ZC3H3, PPAN-P2RY11, MYPN, SCN7A, PARP10, TRAPPC8, IQCE, COL27A1, FAT4, PEAR1, FN1, LIPA, TPCN2, INPPL1, PREX1, TCOF1, PLXNA2, AIFM2, STT3A, RBAK-RBAKDN, BRAT1, TAF1C, MERTK, DNTTIP2, SLC4A7, ADAMTSL2

Column: mmc2.xlsx-Supplemental_Table_18_Allelic_i-gene
Caption: We analyzed 70 samples from 29 families (Table 1 and **Table S1**)  Supplemental Tables S1–S22
Genes (885): NCAPD2, REV3L, MUC6, LRP1, SETD4, FRAS1, FIP1L1, MICAL3, TNRC18, PDE4DIP, MYBPC1, SLC25A37, AHNAK2, PARP10, CPZ, CHDH, ZNF142, ADAMTSL2, ALPK1, ACADS, THADA, PARP4, LGALS8, ATF6, PRPF8, TANC1, WWP2, MEGF10, MAN1B1, BANP, STARD9, PWP2, PTPN21, USP20, ELP1, MTRR, COL4A2, TNXB, MTHFR, GEMIN4, SLC4A2, SCARF1, ZNF775, ECPAS, RRP12, CIROZ, RPTOR, UBR4, PIK3C2B, ARID4B, LTBP4, MYH11, AHSA1, CCHCR1, NBN, ZNF114, ZNF598, C2CD2, PDGFRA, ZNF268, TACC2, CTBS, KRI1, ALDH1L1, ZNF862, CRELD2, NOTCH3, SRGAP2, HPS4, COL5A3, CAVIN3, MYOF, POLR2A, NRAP, ERAP1, ZC3H3, COL4A3, WDR81, HLA-C, GAA, SCO2, TENM3, RARS1, PWWP2B, NBPF10, ATG2A, FBRSL1, GOLGA8A, IQCE, TMEM132A, FHOD3, PKD1, CROCC, ABI3BP, CENPF, ENGASE, IRS2, CNOT12, FAM20C, COL6A2, LMO7, AKAP6, RYR3, PCDHGA3, APC, ARHGEF40, TARBP1, FAM120B, XYLT2, MYOM3, MDC1, RBAK, CDAN1, TBC1D8, PLXNB2, PLA2G4F, SVEP1, ADGRF5, CNPPD1, QTGAL, HERC2, LRIG1, RBAK-RBAKDN, HK2, ETAA1, ZDHHC11, HS1BP3, PTPRF, MYSM1, NOTCH1, NAV2, ZNF350, AKAP9, BRD2, OGFR, DDX60, MERTK, REPIN1, ITGB3BP, CCDC57, ACACB, RBSN, CEP89, ZNF568, TNRC6A, PSME4, SH3BP4, PHIP, TNFRSF6B, INCENP, CDH15, ATP2A3, XIRP2, RESF1, TUBGCP6, FREM1, SPTBN1, BDP1, SPTB, PLIN4, THUMPD3, ARHGEF37, ZNF211, PLEKHG2, MAST2, TXLNB, COL18A1, PCDHGB1, ITGA11, TSEN54, LAMA4, MAP4, ELP2, ERCC5, NEDD4, MYH4, DES, MCPH1, LINS1, CBR1, WNK2, TACC3, QSOX1, PRR12, MTERF4, MYLK, ATP13A2, PCM1, RAET1E, TP53BP1, HGS, NOTCH2, MYH7, NBAS, ZNF512B, SP110, USP10, RALGDS, ZNF839, XPC, ARHGAP45, SMYD1, RGS3, TET1, LTF, VPS8, HMCN2, NID1, PER1, UVSSA, ARVCF, DSE, MTARC2, NLRP1, MUS81, LYSMD4, COL15A1, PYGM, CHD9, PCDHGB2, CFH, XAF1, ADAMTS1, SIK3, TRAPPC12, NACA, ARHGAP42, CACNA2D3, PTPRB, CLTCL1, ZNF844, DENND3, ZNF224, PPP1R26, LRP3, MYO18B, GOLGB1, SLC4A7, PCDHGA7, TTN, PEAR1, KIF13A, AGMAT, ICAM1, HLA-B, GAK, ZBTB46, R3HCC1, NUP214, EFCAB7, CCDC110, FBLN2, CACNA1S, PPP2R3B, NEK10, SYNC, PDCD6IP, MYH8, NSD1, TGS1, PDCD11, HCFC1, AP3D1, KIAA1549, ABCA7, TULP4, PHRF1, CEMIP2, MTUS1, OBSCN, PCDHGB4, PADI2, PCK1, USP6, ANK1, KIAA1217, RBM19, MYH3, RNF123, NBEA, PATJ, TRIM7, SMYD4, TRIM5, FCGBP, IFI16, EDEM3, RHOT2, PER3, TNC, LONRF2, WDR33, CDH23, CSPG4, CERS4, IFITM2, TPCN2, AGBL1, NEB, RPAP1, MPHOSPH10, LSS, CDON, PBRM1, PCDHGA8, MYOM1, ZBED5, ABCA2, AKAP13, JAG1, DMGDH, DTX2, NBPF9, NPC1, PCNT, ROBO1, RRP1, SLC9D1, IGHMBP2, JMJD1C, DHCR7, ASMTL, USP40, POLRMT, EXD3, KALRN, TEP1, PLA2G4C, AKAP12, HAUS6, MAST3, LMF2, AKAP11, AGAP1, KYAT3, COL6A1, ASB16, ALPK3, EIF5B, SORBS1, TET2, MAP9, HIVEP1, TECTA, CCDC88C, MICAL1, NRP1, ANKRD11, NUP205, ZNF335, MTNAP1, PNPLA7, BRD10, ANKRD27, ABCD4, SRRM2, HLA-DQA1, POMZP3, PCNX4, CPAMD8, CRACD, KANK3, NUP153, WNK1, RTEL1, ZNF30, IER5, PPAN, FRG1, PCDHGA6, ZNF45, MYOM2, AGRN, LDLR, ODF2L, ZDHHC11B, SCN4A, CDK5RAP2, MAPK12, MMP2, MEGF6, IGSF10, EFS, MYH1, SBNO2, AFAP1L2, CHD2, MXRA5, OXNAD1, KHNYN, AP5B1, ARHGAP31, PLOD3, GALC, MPRIP, NES, CLUH, ZFPM2, DNHD1, ZFAT, SMCHD1, RERE, ABCA1, KLHL38, ESYT2, ARHGEF10L, PLXNA1, STARD3, SAMM50, DDX11, PODXL, NCOR2, RUBCN, SMG1, ZNF554, KANSL1, TYW1, NIN, LUZP1, CELSR2, TMEM259, DNASE1, CCDC9, ITPKB, NBPF14, HSPG2, SDR39U1, LRRFIP1, GOLGA3, TBX1, ATRN, FLNA, SNED1, USP34, SNAPC4, DIDO1, TNS3, ZNF646, IDUA, FKBP15, HLA-DPB1, ZNF407, PAX7, ZMYM5, ADAMTSL3, RIPOR2, PLIN3, VARS2, SEC16B, ZNF414, HERC1, HJURP, DOCK6, MKKS, MAN2B2, PTPN13, COL6A3, MTRF1L, DST, LAMC1, RASA4, DHRSX, HLA-DPA1, FILIP1L, IRF7, MICA, KDM3B, ANO8, SAXO6, TBCD, MATN2, TAP1, SEC31B, PCDHGA5, ZNFX1, LMTK2, CDK11A, HEATR1, TRAPPC8, COG1, CRACR2B, PCDHGA4, ACTG1, PYGB, LAMB1, PTPRS, CHLSN, SP2, OBSL1, C3, ANKRD12, INPPL1, ARHGEF3, ZNF117, GANC, C10orf71, CTU2, HECTD1, DIPK1B, RGS12, MUC20, ECD, AFAP1, MTOR, CERCAM, SCN7A, KIF16B, PLEKHG5, GLRX, TIMELESS, MYO9B, DCHS1, PIGN, KMT2D, SEC16A, SYNM, CAPN15, EGFR, DHX38, RNF213, CMSS1, HEG1, PMS2, RCN3, PIH1D1, TASOR2, INTS1, MYO15B, NUP88, ZNF780B, PODN, TRAP1, TGFBI, ANKRD36, COL27A1, PI4KA, VCAN, DNTTIP2, SMARCA4, KCNA7, PDXDC1, IGF2R, GOT2, MAGED2, LIPA, FAM220A, VPS13A, ZNF587, TAF2, PPAN-P2RY11, JCAD, TMEM131L, DOCK9, DHRS4L2, DOK7, ALDH4A1, ZFYVE16, ADGRA3, TLN2, ACSF3, SPEG, ATP11A, SYNE1, TPSAB1, SLC38A10, LRRN1, CLCN7, MRPL37, FLNC, PLXNA2, NOM1, ESR2, VWF, MEGF8, MMRN2, ARHGEF18, ADRB2, TCOF1, MYH6, DIP2A, MANBA, ATAD3B, ABCA10, PCDHB10, BOD1L1, POM121C, PITRM1, PIGG, SLC36A2, TBC1D4, ZNF180, TSEN2, COL14A1, UTRN, FNDC1, NOTCH4, GCFC2, PCDH12, NINL, NBPF20, NOL8, YTHDC2, PCDHB15, HLA-DRB1, MYH14, APOL4, SYNJ2, NBPF1, ADAMTS2, ADAMTS14, MAP3K1, PCDHB7, ALPK2, TRIM39-RPP21, INSR, SACS, ZNF778, CCT5, TELO2, ZNF814, COL6A6, PIGQ, FN1, PTK2B, CASZ1, LRRK2, PCDHGA2, HLA-A, LIMCH1, PRODH, SHARPIN, HEATR5A, PRRC2B, FAT4, VPS13C, FAT1, SYNE2, PFKP, ME3, KDM5B, EIF2B5, COQ8B, INMT, PIGZ, H6PD, PLXND1, ZRANB3, FAM114A1, ZNF292, TTYH2, FCSK, KDM4C, RIOK2, KLHDC4, IP6K3, HDAC10, CMYA5, ZZEF1, WWOX, SUMF1, SVIL, DNAH11, USP36, HNRNPA1L2, DNAJC16, PROSER1, RPS6KA2, MYBBP1A, HLA-DRB5, PCDHGB6, BRAT1, GPR78, MYPN, ELL2, CAMK2B, KIF26A, LRP4, TAP2, ANO1, METTL13, ITIH5, PALLD, AEBP1, LDHA, PCDHGA1, SLC25A23, MICAL2, POLR1A, SLC24A3, ZNF585A, BOC, TTC3, COG3, PPL, ITPR1, RHOBTB3, SNX19, ADAMTS7, PLEKHM1, MRPL39, FYCO1, ARL10, BLTP3A, WFS1, MUC3A, GHR, IGDCC4, ABCA5, PPP1R15A, CARD8, IGFN1, SGSM2, ALMS1, TXNRD2, SRL, FRY, STT3A, PERM1, IL4R, EEF1D, CEP350, PLEKHG1, ZBED4, PTBP1, SIPA1L2, CD276, HELQ, MACF1, PLEC, SCRIB, HLA-DQB1, ACOT11, ECHDC3, MDN1, PDZD2, MKI67, NDNF, PRRC2A, SELENOO, GOLGA4, DMXL1, EHBP1L1, ROBO4, LAMA2, LMF1, CEP192, FZD6, ZFP64, RCBTB1, NUP133, ZFHX3, NOC2L, ITIH4, PGAP6, UTP25, CEP295, APOL1, KANK1, STAB1, RYR1, CPNE1, JAK1, FREM2, RREB1, GPC1, MOV10, CACNA1H, UPK3B, EPDR1, UBC, PREX1, ZFYVE26, MED16, CC2D1A, ATOSA, MYH7B, AASDH, NPLOC4, SMG6, FLYWCH1, SUN1, ZNF91, CUX1, SETX, COL4A4, UTP20, TRAPPC9, ZNF469, SH3TC1, AFG2B, MZF1, ZNF638, OPLAH, ZNF112, HTT, DDX20, C2orf15, ZNF880, ANKRD35, UGGT1, GPATCH1, UBR3, BTNL9, REEP5, TPO, DLG5, TBC1D1, BARD1, DHX57, CEP250, SLC25A26, CCDC137, AP5Z1, PSMB9, COL4A1, PRUNE2, KANK2, NUP210, PRDM2, HAGHL, MYBPC2, PCDHGA9, RABEP1, NFATC1, KMT2C, DENND6B, SBNO1, ACTN2, MTHFSD, LBP, ZCCHC14, CD320, BIRC6, PRX, SPATA7, ACSF2, AIFM2, LARP1B, WDR90, PRRC2C, TAF1C, LAMA5, DNMBP, GPAM, ERCC6, SPARCL1, TNS1, EPHB4, FBN3, BIVM-ERCC5, MPDZ, FRMPD1, CPVL, HELZ2, LGI4, RASA4B, PIEZO1, TSHZ1, FLNB, ZNF577, PREX2, BAZ2B, DYSF, TRMT9B, COL9A3, RIF1, PDHX, EPB41L4A, PCDHGB3, PDPR, BTN2A1, ICE1, LARS1, URB1, SFRP4, SDHA, CAND2, TBL3, AKNAD1, THBS2, DHX37, CEP170B, MAPT, CCDC66, SEMA4B

Column: mmc2.xlsx-Supplemental_Table_20_Variants-Unnamed_1
Caption: We analyzed 70 samples from 29 families (Table 1 and **Table S1**)  Supplemental Tables S1–S22
Genes (130): POMGNT1, ITGA7, B3GALNT2, LAMA2, TIA1, KCNA1, HNRNPDL, COL6A2, TNNT1, ORAI1, SGCA, DNM2, HSPG2, DPM2, CAV3, ATP2A1, COLQ, STIM1, DNAJB6, BAG3, TRAPPC11, CHRNB1, CHRNG, DPAGT1, GMPPB, MYO18B, STAC3, AGRN, CNTN1, MUSK, SMCHD1, CAPN3, TTN, HACD1, ALG13, VMA21, CRYAB, GAA, POMK, LIMS2, COL6A1, POMT2, CRPPA, CNBP, VCP, ANO5, TCAP, DOK7, DPM1, LMOD3, CHRNA1, TRIM32, CHRND, CLN3, SGCD, DYSF, SGCB, FKTN, KLHL40, CHKB, SCN4A, RXYLT1, SYNE2, CLCN1, MYOT, TRIM54, MATR3, KLHL9, ACVR1, EMD, CAVIN1, MSTN, DMD, DES, FHL1, DPM3, CFL2, LAMB2, KCNJ12, MAP3K20, ISCU, POMT1, ALG14, CHRNE, TPM2, PABPN1, TPM3, DMPK, TRIM63, COL6A3, MTM1, RYR1, MTMR14, NEB, RAPSN, CACNA1S, PREPL, KCNE3, GFPT1, MCOLN1, SPEG, LDB3, SYT2, FLNC, FKRP, SYNE1, BIN1, ALG2, CHAT, POMGNT2, MYH7, GNE, MEGF10, CACNA1A, DAG1, TOR1AIP1, KBTBD13, TNPO3, MYH2, KLHL41, TMEM43, DUX4, SGCG, PLEC, SELENON, LAMP2, LMNA, CCDC78, LARGE1, ACTA1
